Gene lists read by software from the paper's tables and supplementary files (Rummagene). Names were converted to human gene symbols, whatever the organism studied; row order is not kept.

Genes (6): GLOD4 GBA3 PPP1CC GRM7 FAM107B PLXNB2
Column: Data_Sheet_1.docx-1-Gene_Symbol
Caption: No significant associations with TBM susceptibility were found (**Supplementary Table 1**)  Click here for additional data file

Genes (11): PACRG CCL13 IFNGR1 VDR ABCB1 CXCL12 ALOX5 LTA4H MICA PRKN SMURF1
Column: Data_Sheet_1.docx-2-Top_hits_for_TB_candidate_SNPs_and_Genes_6
Caption: No significant associations with TBM susceptibility were found (**Supplementary Table 1**)  Click here for additional data file

Genes (6): CTSZ IL6 VDR SMURF1 PACRG IRF8
Column: Data_Sheet_1.docx-5-Top_hits_for_TB_candidate_SNPs_and_Genes_6
Caption: No significant associations with TBM susceptibility were found (**Supplementary Table 1**)  Click here for additional data file

Genes (5): LSM14B PLXNB2 GLOD4 MAPK11 MRM3
Column: Data_Sheet_1.docx-6-GENE
Caption: No significant associations with TBM susceptibility were found (**Supplementary Table 1**)  Click here for additional data file

Genes (5): PSMD4 PPP2CB CD44 TAL1 TIPIN
Column: Data_Sheet_1.docx-11-Regulatory_Element
Caption: No significant associations with TBM susceptibility were found (**Supplementary Table 1**)  Click here for additional data file

Genes (7): C4BPA MARCO IRAK3 A2M CX3CR1 ATG10 IFITM2
Column: Data_Sheet_1.docx-14-Gene_ID
Caption: No significant associations with TBM susceptibility were found (**Supplementary Table 1**)  Click here for additional data file

Genes (11): A2M C4BPA CX3CR1 CCP110 CYP4F2 ATG10 ZFHX3 IFITM2 MARCO ROR1 NOD2
Column: Data_Sheet_1.docx-15-Gene
Caption: No significant associations with TBM susceptibility were found (**Supplementary Table 1**)  Click here for additional data file

Paper: PMC8993185
